Source: Rummagene, which extracts columns of genes from supplementary tables. Genes are given as human symbols even where the study used another organism, and not in the table's order.

Genes (10): PLXDC2, ITGB2, APOA1, ITGAM, TGFBI, LAMP1, COMP, CTSD, ICAM3, SERPINA6
Column: v1.xml-Table_1-Protein

Genes (708): C5, C1QA, PROS1, LSM8, ACP1, CPQ, CCS, LPA, EFEMP1, F7, GGH, RAPGEF2, CTHRC1, PLA2G2A, FABP4, SELP, LGALS3BP, TREML1, PDLIM5, CFHR5, CDH5, PDGFB, GNAS, C2, MDH1, HDGFL2, GRK5, CCN2, B2M, CSNK2A1, FSTL1, ATP6AP2, HEBP1, PROC, DAAM1, PLIN1, BID, EIF4G3, TMED8, ACTA2, STX4, NPL, DUSP3, PSMA1, COCH, IST1, TXNDC9, TFRC, BSG, SELPLG, SDC4, S100A4, VAMP8, NAA10, CCL21, DARS1, CIRBP, C9, PRAP1, QSOX1, C1S, NSFL1C, HRG, APOM, GMPR2, INPP5D, PLAT, MBL2, HSPB1, ARHGAP25, ARG1, ANXA4, SNX9, NT5E, AHSA1, CST3, PRELP, SNAP23, HARS1, SERPINB1, CFD, INHBC, CALCOCO1, FRMD4B, ANPEP, ANGPT1, CHGB, ITIH3, PDCD6, REPS1, CD46, TAGLN3, PGLYRP2, ENO2, ADAMTS13, C1R, GLO1, LRPAP1, LDLRAP1, TXN, PRDX6, C8B, COL5A1, AHNAK, NPC2, APP, CTSC, CA4, ENO1, SLK, EIF2S2, PIGR, RAP1A, IMPA1, CACYBP, FGL1, KRT5, NRP1, CNDP1, LCN2, ENSA, SERPINA11, VCAN, AHSG, FYB1, CCL5, MSLN, GP1BB, CD36, DENR, EIF4G1, SIL1, CCT5, KLKB1, FAS, TPM3, SERPIND1, SERPING1, PLXNB2, CD209, EIF2AK2, PAM, BDNF, WAS, CCN1, TTR, SULT1A1, TIA1, MTSS2, GC, CNP, ERP29, DTD1, BST1, ICAM1, SERPINC1, ICAM3, AHCY, PKLR, IGFBP7, SRC, RAB10, CRIP2, PARK7, DYNC1H1, ITGAX, SUMF2, TNXB, APRT, SUGT1, SNX2, ADGRE5, PEBP1, SPP1, SEPTIN9, PRSS2, MFGE8, SEPTIN3, ST13, SNAP29, LGALS1, FUS, SELENOP, FCN1, BCR, ASPN, LTBP2, CD63, PMVK, NEK7, F9, SRPX, THBS4, PPP1R12A, USP47, GP5, CLU, CD59, KRT17, FABP1, DNAJB6, POSTN, PPP1R14A, STXBP3, PLCB2, YARS1, F11R, NPTN, CARHSP1, CTSH, DBNL, PCDH12, FGA, SERPINF1, TWF2, FST, JPT2, TIPE2, GHRL, HNRNPK, GIP, STAU1, CD48, PLXNA4, JAM3, AAMDC, PGM2, CLINT1, RPL14, OTUD6B, CES1, LYN, FUT8, CDH1, PF4, CILP, PDAP1, VNN1, BTD, C1RL, RANGAP1, GRAP2, PDGFC, SCGB3A1, BRK1, SRP14, SEPTIN8, IQGAP2, TGFB1, APOA1, MIF, ICAM2, NPY, LBP, APOB, CD38, SERPINB6, ITIH1, SERPINB9, APOL1, ST6GAL1, SUSD1, FMNL1, LPL, ARHGAP45, ACHE, HSPG2, LCP1, GUK1, SLA2, LRRC25, S100A12, LARP1, MARCO, PCSK9, ADAMTSL4, SELL, NUCB2, MTPN, CTSL, MAPRE3, ENG, AP3B1, PRDX5, SH3GLB2, CR1, LGALS3, LAT, LEP, APOD, DNAJA4, TXNL1, LCAT, PLEKHO1, SIRPA, RGCC, VWF, CA2, PPP3R1, MYH9, ACP5, WASF3, PSMD5, ALDH1A1, HCLS1, PBXIP1, PDIA3, PLIN3, MMP3, PTPRC, ITIH4, CLEC4M, GMPR, TSPAN15, SERPINA4, RNASE4, TPT1, COPB2, MINK1, MGLL, SERPINA5, ADD1, RP2, MTSS1, CLEC3B, IGFBP4, GCG, MAX, FGR, DBI, UBXN1, PEPD, ERBIN, TMSB10, VGF, SPON1, PRKAR2A, AP2B1, EIF5, APOC1, PPM1A, FN1, LPP, PLXNB3, NUMB, SMOC1, CD2AP, ECM1, SBSN, MINDY1, APOF, SEPTIN7, EDF1, ANGPTL4, ACE, PZP, PRDX2, AGT, SNCA, DDX1, LAMP1, TIMP1, ARHGEF1, RASA1, ARF6, ANG, COL1A1, BLMH, HPCAL1, PMM2, GSTP1, YWHAQ, TNFAIP8, COMP, C4BPB, GAS6, EIF5A, SERPINE2, SMAD2, CD5L, ATRN, BCAM, S100A11, TYMP, GALNT2, CAT, ANXA5, SERPINA1, SKAP2, NCK2, RRAS, APOA2, TIMP3, C3, AK1, NECTIN2, ASS1, MATN2, VNN2, CHGA, CD99, RAB6B, ITGAV, TF, MESD, SCGB1A1, ITGB2, CD82, SNX5, CLIP2, IGFBP1, ATP1B3, CPXM2, DAB2, MAPKAPK2, NRGN, TALDO1, STK4, ALDH2, SPARCL1, PRDX1, BLOC1S3, CD14, ECE1, GYS1, RALB, TRIM25, GIT1, ADA2, PARD3, SFRP1, CCL14, CMIP, DRG2, EIF4E, F2, MB, BIN2, PLG, GTPBP2, CCDC80, APOA4, CFP, SCP2, PPM1F, NUDC, HDGF, ADH4, RPS10, AMBP, TBCA, ITGA6, YES1, LECT2, MPO, ITGA5, PLTP, ANGPTL3, CFI, PTPN6, CD109, ARHGAP1, HGF, RANBP1, GUCA2A, CTSB, KLK11, PPIB, ITGAL, FGFBP2, ITGB1, TFPI, TUBB3, CLASP1, CXCL12, AFM, PRKAR1A, DCTN2, PSME2, CLTA, CDH23, ATP6V1G1, SSB, SYTL4, ELN, RAB27B, CDC37, JCHAIN, TACC3, LRRC59, ERMAP, KEL, C7, VAV3, THRAP3, PHACTR2, VASP, ADH1B, SOD1, PPP2R5A, UFD1, TARS1, CD3E, MPIG6B, DNAJB2, VTA1, ASGR2, PLA2G7, HGS, APOH, GP1BA, FCGR2A, IGFBP2, TNFSF13, CD8A, PGD, APCS, CHMP6, SMC3, MCTS1, F13B, ACTN4, OGN, CD84, NAMPT, MASP1, PSME1, VCAM1, NEXN, DCN, SAMD9L, DGKZ, DCTN1, CRKL, PDE5A, METAP2, BGN, CPB2, PSMC3, RETN, SWAP70, HSP90B1, HPSE, TINAGL1, GCLM, SERPINA7, BNIP2, CDH2, SHBG, PDIA4, MYO9B, AZU1, GSN, S100P, PDLIM7, CTSD, WASL, USP8, LSP1, STK24, MARS1, CAPG, CASP3, USO1, CHMP1A, GAPDH, NID1, CDC42BPB, STAMBP, KRT14, PCBP2, PON1, AKAP12, MAP4K5, CC2D1A, ANXA1, SERPINE1, ANXA3, PTPRB, SAA4, CXCL14, NARS1, SPARC, BPIFB1, F10, RGS10, TIMP2, TRIM58, CRTAC1, CD58, MNDA, PENK, CD99L2, ANXA2, CHRDL1, MTDH, HYOU1, HGFAC, FABP5, IGFBP6, STX7, PEAR1, CD226, RHOC, HAGH, CLEC1B, A1BG, GMFG, FES, TNFAIP2, ANGPTL2, PPP1CC, DAPP1, PLXDC2, ENO3, ITGA2, SH3BP1, VAT1, SCARF1, IGFBP3, SEC31A, DBN1, EZR, NUB1, PECAM1, NME1, CHAD, SERPINA3, APOE, RAB6A, ENPP2, MEPE, PDCD5, NAP1L4, MAN1A2, DOK2, VPS4B, UBE2Z, GSR, HS3ST3B1, LRG1, SERPINB8, PPBP, SFRP4, TTN, NMT1, FCN2, CFHR2, RARRES2, MANF, HRC, DNAJB1, CA1, MYOC, COL18A1, LRP1, FETUB, LRRFIP1, MYL4, SLC4A1, UGDH, VIM, F12, SERPINA6, MST1, GPI, P4HB, ORM1, PON3, FRZB, CDK5RAP3, F11, CORO1A, EHD3, VIT, BLVRB, SOD3, LTA4H, DNAJA2, AIDA, METAP1, ADIPOQ, EIF4B, COL6A3, PDIA5, AHSP, LAP3, GPR37, CFB, DNM1, STIP1, EEF1D, CD34, CDAN1, ANXA11, QPCT, DNAJA1, CCN5, KLK7, ITGAM, CLEC11A, SERPINF2, TBCB, SPINK5, TGFBI, GRHPR, BCHE, PTGDS
Column: 10194_2026_2493_MOESM2_ESM.xlsx-ST_7-Supplementary_Table_7_Associations_of_708_overlapping_plasma_proteins_with_prevalent_migraine_in_the_validation_cohort

Genes (10): CHGA, TGOLN2, PRND, AMBP, C4BPB, DCBLD2, MERTK, PTN, CDHR5, IL18R1
Column: 10194_2026_2493_MOESM2_ESM.xlsx-ST_22-Supplementary_Table_22_Spearman_correlations_among_HDL_lipid-composition_measures_and_migraine-associated_plasma_proteins; 10194_2026_2493_MOESM2_ESM.xlsx-ST_23-Supplementary_Table_23_Mediation_analysis_of_HDL_lipid-composition_measures_migraine-associated_proteins_and_migraine; 10194_2026_2493_MOESM2_ESM.xlsx-ST_23-Unnamed_1; 10194_2026_2493_MOESM2_ESM.xlsx-ST_24-Supplementary_Table_24_Mediation_analysis_of_HDL_lipid-composition_measures_migraine-associated_proteins_and_migraine_in_females; 10194_2026_2493_MOESM2_ESM.xlsx-ST_24-Unnamed_1; and 4 more

Genes (9): PRND, PTN, CDHR5, TGOLN2, MERTK, CHGA, DCBLD2, IL18R1, AMBP
Column: 10194_2026_2493_MOESM2_ESM.xlsx-ST_22-Unnamed_1

Paper: PMC13794487
